Paper: PMC11218230
Source: Rummagene, which extracts columns of genes from supplementary tables. Genes are given as human symbols even where the study used another organism, and not in the table's order.

Column: 13059_2024_3292_MOESM2_ESM.xlsx-TableS3a-Supplementary_Table_3a
Genes (295): GPR183, DDX3Y, CTLA4, GPR87, EVI2B, MMP7, MGST1, LAMC2, SPARC, FCER1G, TPSAB1, HCST, GIMAP7, SERPINB3, SFRP4, SPRR1A, APOD, CXCL12, SRGN, CASQ2, ACTG2, IL2RA, GPR171, PDK4, CD3G, SMOC2, IL6, S100A9, NKG7, CTHRC1, ALOX5AP, SOSTDC1, UCHL1, CD52, IGFBP7, FYB1, TSPAN7, LCK, LY6D, SLPI, CCL14, MMP2, CFD, GGT5, CXCR3, CXCL10, IL24, SAMD3, MMP1, KRT6C, ITGB2, AQP1, CLDN5, POSTN, PLVAP, HPGDS, FSTL1, IGFBP3, LCN2, TNFRSF18, MMP12, IL2RB, CST7, CORO1A, HYAL2, CD53, COL1A1, CCR8, C7, KRT5, STAT4, TXK, COL3A1, GSTA1, ODAM, AGT, CCL4, HLA-DRA, BIN2, GZMM, TNF, JCHAIN, ZBTB16, PDCD1, IL7R, PTPRCAP, A2M, AKR1C1, LAT, COL1A2, ICOS, IFNG, CCR7, FN1, PI16, SELL, PTPRC, IGLL1, THBS4, TNFRSF17, HDC, LAPTM5, UBD, CEACAM6, SAMSN1, PIGR, SERPINF1, LY9, IRF8, ELF3, CXCL13, TNFRSF1B, CD79A, CTSG, SAA1, KLRK1, GZMH, ITK, CTSW, MZB1, RGCC, TBC1D10C, CA2, CRTAM, TPSB2, NTS, KLRB1, RAMP3, MS4A1, CLEC14A, SIT1, NECTIN4, KRT19, KRT16, DES, ANGPTL4, C1QB, CXCR6, KLRC2, ACTA1, LAMB3, TRIM29, AMTN, MYH11, EIF1AY, LTF, CD2, HAS1, CCL4L1, SPARCL1, GPX3, PLA2G2A, THBS1, LUM, MAGEA4, CLDN4, CD6, SLA2, TAGLN, MAGEA3, TRAT1, KRTDAP, MMP13, FGFBP1, CD69, SPRR1B, SERPINA3, S100A14, ADH1B, DCN, RAMP1, S100B, KLK6, SLN, MMP3, TACSTD2, CCL2, VWF, CD247, S100A7, ALDH3A1, STC1, TNNT3, DPT, KRT15, ZG16B, KRT14, RASSF4, CLDN7, KLRC1, KLK8, ZAP70, CD3D, CCL19, LAIR2, SFRP2, MMP10, PTPN22, DOK2, SYTL3, SELE, RNASE1, PIP, SLA, IGLL5, DLK1, CD74, S100A2, RGS1, FCRL3, CYTIP, ARHGAP9, RGS5, KIR2DL4, FABP4, SH2D1A, ADAMTS1, IFI27, CXCL14, VPREB3, AKR1C2, SIRPG, SPP1, THBS2, CD8A, ASPN, LYZ, MGP, GNLY, MYL1, FDCSP, HBB, C16orf54, JAML, CMA1, CD8B, ADH7, IL2RG, KRT17, GSTM1, CES1, PRF1, TIGIT, KRT6B, GZMA, TRAF3IP3, STATH, ZNF683, COMP, CCL3, BATF, SASH3, CD3E, CCN2, EPCAM, RERGL, NNMT, FYN, CSN3, AKR1B10, PTGDS, TPM2, CALML3, PI3, THEMIS, KLK5, CD96, SPOCK2, GPX2, CD5, CCL21, CLDN1, DUSP4, GPC3, GZMB, MFAP4, LTB, TPSD1, CALML5, TMEM176B, SAA2, SPRR3, S100A8, IGFBP6, CXCR4, CD27, GZMK, TNFRSF4, DERL3, AZGP1, SLAMF6, MUC7, PLN, FGFBP2, CPA3

Column: 13059_2024_3292_MOESM2_ESM.xlsx-TableS3a-Unnamed_1
Genes (290): CFD, CD8A, CXCR6, CXCL2, CD9, TYR, COL3A1, PLA2G2A, CCL4, IGFBP7, CYTL1, XAGE1B, FSTL1, CD79A, BLNK, IFI27, EFNA1, IL32, RNASE6, JCHAIN, TIMP1, VPREB3, CSAG1, MAGEC2, PRF1, SELENBP1, CD19, SASH3, ROPN1, SELENOP, CD22, C3, COL1A1, CD180, CALD1, GPX3, PAEP, S100A8, CNN3, NNMT, MGP, C1R, AQP1, EGFL7, IFNG, SPP1, MMP2, SFRP4, TUBB6, IL7R, HP, MFAP4, SLC45A2, MGST1, EIF1AY, RND3, PLVAP, CD40LG, CAVIN3, UCN2, GZMA, ZBTB16, CXCL3, IL1RN, RAMP2, CTSK, C1S, BGN, PAX3, FBLN2, TMEM98, UCHL1, LCN2, GDF15, LILRA4, CDH3, CRIP2, CCL21, FRZB, HBA2, TBC1D10C, PDLIM4, TCL1A, SH2D1A, GZMB, APOC1, PLP1, SPARCL1, MAGEA12, PMP22, CD8B, TIGIT, RNASE1, SERPINE2, FCN1, THY1, XAGE1A, CCL14, EGFL8, ROPN1B, CCL20, DCT, CFI, LOXL3, PTGDS, CSPG4, IGFBP3, PTPRCAP, IGFBP5, SPARC, CLDN5, PI16, SGCE, P4HA2, CXCL13, CCL17, CFB, PTPN7, FAM167B, MDK, ICOS, CST3, SAA1, POSTN, ALDH1A3, SNAI2, BCAN, LUM, BANK1, OLFML3, MFAP2, TF, CYP27A1, STXBP1, G0S2, PRSS21, SIRPG, CCL19, CXCL14, APOE, COL6A2, IGLL1, SERPINA3, HBB, TREM2, HLA-DOB, CCL3L3, C1QB, CCN2, CCN1, EFEMP1, SFRP2, S100A12, ADAMTS1, SFRP1, LOXL4, CXCL12, FABP7, TUBB3, A2M, CA14, AREG, PRAME, CNR2, MITF, COXFA4L3, GZMK, COL6A1, UBD, DCN, CD14, FOLR2, PDE10A, CCL4L1, CD3D, KLRC1, RAMP3, PRSS23, MIA, OSM, TFAP2A, PMEL, APOD, CRYAB, CLU, CXCL1, CXCL10, LTB, BIRC7, FABP4, LCK, TCN1, ARHGAP9, GSTM1, TRPM1, C1QC, KLRK1, EDNRB, GNLY, TYROBP, AKR1C3, KDM5D, MAGEA6, RCN3, TAGLN, C1QA, TSPAN7, IGFBP6, KLRC3, STAP1, CCN5, SPON2, GNG11, COL1A2, CST7, MXRA8, PLD4, PAGE5, FXYD3, CD69, RCAN1, CCND1, GJB1, TYRP1, QPCT, NTS, ADM, KIT, TM4SF1, CD247, DPT, SLC24A5, DEPP1, FCRL3, GPNMB, HSPA6, S100A9, PDCD1, FCER2, ECM1, KDELR3, IL1B, GZMH, S100B, CTSW, VSIG4, RARRES2, CTLA4, PPIC, MAGEA4, CAPN3, CCL2, GIMAP7, MAGEA3, S100A1, APOC2, TUBB4A, SELL, PTGER4, FCRLA, ANGPTL4, CD2, SIT1, TIMP3, S100A16, MATN2, RAMP1, RAB38, HLA-DQA2, HYAL2, SEMA3B, THBS1, GPR143, FGFBP2, HSPB8, DDX3Y, FKBP10, PIR, LAMA4, FN1, MLPH, SRPX, TRIM63, LAMB2, CHI3L1, CD52, NKG7, PTPN6, TMEM176A, IGLL5

Column: 13059_2024_3292_MOESM2_ESM.xlsx-TableS3a-Unnamed_2
Genes (271): SV2C, PDE5A, HOXA10, PEX5L, RPH3A, CYYR1, KRT222, RPGRIP1, USP9Y, ATP1A2, SLCO2B1, DCT, LEMD1, SYT1, PRPH, LRRC38, BOC, LMX1A, USP2, KRT19, NID2, FCGR2A, DSP, C1QB, MPEG1, HLA-DRA, SHOX2, CD163, BNC2, GNB3, PLXNA2, EPHA8, FABP7, MS4A6A, NKAIN4, HOXB3, SOX2, CARMIL1, IMPG2, ZFHX4, SULF1, CACNA1G, TRIM58, CLVS2, S100A12, POU3F3, KCNA5, GABRG2, PDE6H, UTY, GRIK1, FCN1, NPW, ZFPM2, MRC1, COL27A1, FSTL5, MGAT4C, COL1A1, PRAME, CNGA1, SLC6A3, TMEM233, PCDH9, DDX3Y, KCNA1, SST, ROBO2, S100A8, TULP1, S100A9, EPHA3, NXPH1, CRX, CHL1, GZMK, SELENOP, VTN, CECR2, IL1B, TREM2, PDLIM3, NRL, EOMES, LHX5, BMP5, RCVRN, MPP3, CDH23, SERPINF1, EYS, STAB1, CDH18, HLA-DPA1, CXXC4, GPR34, RALYL, RP1, CCL4, HLA-DQB1, ZNF804A, FCER1G, COL1A2, GRIN2B, PDGFA, SEMA6A, MAB21L2, FAP, FAM181B, PRLR, GNGT1, HOXA7, OTX1, PDE6G, TPH1, NDST3, MS4A7, FOXS1, VSIG4, TRPM3, GPNMB, POU3F2, IGLON5, CHRM3, CD14, EYA1, NEUROD4, PTHLH, GRIK2, MPP4, DRAXIN, SIX1, EIF1AY, APOC1, CTTNBP2, LYZ, MFAP4, SCG5, PLPPR4, KRT17, ELAVL4, DAB1, KLHL13, HLA-DRB1, PPP1R1A, HLA-DPB1, PRL, HLA-DQA2, HOXC9, C3AR1, C3, TBR1, KHDRBS2, CNGB1, APOD, ZIC2, UNC5D, VSTM2A, BCHE, AIF1, FEZF2, CACNA1A, CCL3, KCNH6, GRM8, RGS1, ZNF385B, KIF26A, ROBO1, CD74, DMRTA1, EBF2, SIX6, PAPPA, IGFBP5, FOXA2, GASK1B, SAG, HLA-DRB5, CNTNAP2, TAC1, MS4A4A, DAB2, RNASE1, APOE, A2M, POU6F2, NEUROG1, SMIM32, ACTC1, PLP1, C1QC, ALDH1A3, CXCL14, FOLR2, COL2A1, PCDH17, TAFA4, SLC35F3, TWIST1, ZFY, SNCAIP, RPRML, RBM24, FHDC1, PDC, DCN, GRIA4, FOXG1, HLX, TENM3, MGP, DGKB, ATOH1, KCNJ2, EMX2, NHLH2, TTR, LINGO2, CSF1R, ZIC5, GLI2, SPP1, CRABP2, NDP, ASS1, HHIP, SLC40A1, LYVE1, SLC17A7, TMEM132B, HOXA9, PALMD, CTSS, GNG3, FKBP10, ITGB2, IGF2BP3, PDK4, TNC, SYCP1, C1QA, USH2A, GABRA5, ISLR2, COL3A1, CYBB, GNAT1, CALCB, CCL3L1, PPP2R2C, SIX3, DLC1, NR2E3, TYROBP, AREG, KCNJ6, SATB2, CA4, RSPO3, KDM5D, CDHR1, CCL4L2, LHX8, OTX2, S100A11, AIPL1, PAX6, PAPPA2, HLA-DQA1, SFRP1

Column: 13059_2024_3292_MOESM2_ESM.xlsx-TableS3a-Unnamed_3
Genes (291): CCL4, IGLL5, CFI, POSTN, TM4SF1, LILRB4, S100A1, APLNR, COXFA4L3, STXBP1, KDM5D, PIR, SLCO2B1, STK32A, EDNRB, RAB38, SERPINF1, PAX3, GDF15, TF, MT1G, JCHAIN, FCN1, TSPAN7, NUPR1, MXRA8, TUBB4A, CXCL13, SERPINE2, TIMP3, QPCT, CCN1, APOE, SNCG, PTGDS, SELENOP, RNASE1, NKG7, XCL2, IGFBP7, FMOD, ENPP2, CD9, GPM6B, HSPA1B, PFN2, PRAME, RAMP3, CCL20, TMEM176A, CHI3L1, TPD52L1, UCN2, EDN3, CDH3, MGP, GSTM1, SERPINA1, CALD1, S100A16, MFAP2, GAPDHS, MAGEA2B, G0S2, SLC24A5, APOD, MAGEC2, ANGPTL4, MAGEA6, FPR1, ST3GAL4, TCL1A, CSPG4, COL1A2, PAEP, RARRES2, ECM1, UBD, CX3CR1, IGFBP3, OLFML3, APOC2, C1QB, TPM2, DCT, MMP2, FCGR1A, C1QA, KLRC2, CCL19, KLRC1, CXCL3, MFAP4, SNCA, PLVAP, IGLL1, KLRF1, ROPN1B, FBP1, DCN, XAGE1A, RAMP2, SH2D1B, GJB1, SNAI2, TREM2, SOX10, CCL18, FASLG, PLTP, CA14, GPNMB, LCN2, EGFL7, SAA1, CRYAB, PMEL, S100A12, HYAL2, RAMP1, HSPB8, SFRP4, CXCL2, SPP1, FABP7, FCGR3A, RND3, CR2, C2, SFRP2, ADM, FRZB, ATF3, EFNA1, CCL3, KIT, PLK2, CXCL12, COL1A1, CTSK, PDE10A, CD14, GPX3, FCER1G, GNLY, S100A13, NRN1, AKR1C3, TRPM1, CCL2, TYRP1, FKBP10, FSTL1, CXCL1, CTHRC1, MLPH, DEPP1, GAGE2A, FABP4, VPREB3, TYROBP, C1S, AZGP1, CSF1R, PLS3, VSIG4, MS4A1, CCL14, CD19, MIA, S100A9, JUN, HBA2, CNRIP1, IL1B, EGFL8, KLRC3, RCAN1, TFAP2A, CCL21, IL1RN, PMP22, GPR143, CH25H, TUBB3, PYGL, FN1, CAVIN3, NNMT, MDK, THBS1, ID1, MATN2, FOLR2, MAGEA3, TYR, SLC45A2, SPARC, DDX3Y, LAMB2, CCND1, MARCO, ISLR, ALDH1A3, SPARCL1, C3, MAGEA4, IGSF6, STAP1, TMEM98, BANK1, AREG, P4HA2, PLA2G2A, CXCL14, CD163, BIRC7, MLANA, LOXL4, CYP27A1, CD160, FAM167B, FCER2, C1QC, SFRP1, GZMB, F13A1, CSRP2, TCN1, CXCL9, PDLIM4, CXCL11, BGN, CXCR6, PLP1, PLAU, TMEM176B, S100B, RGS20, MS4A6A, XAGE1B, HSPA2, GYG2, CNN3, SERPINA3, GNG11, ROPN1, BCAN, SELENBP1, CCL3L3, CYTL1, CNR2, MS4A4A, COL3A1, FXYD3, LUM, PAGE5, CLDN5, SERPING1, ST6GALNAC2, GZMH, IFI27, AQP1, S100A8, EIF1AY, LY86, TRIM63, GPRC5B, ALDH1A1, SPRR3, FGFBP2, PCOLCE, GNG12, PLA1A, CKB, CXCL10, FCRLA, MAGEA12, SRPX, EFEMP1, HLA-DOB, MAGEA1, A2M, CCN2, HSPA6, CCL4L1, HBB, CD22, CSAG1, CAPN3, MITF

Column: 13059_2024_3292_MOESM2_ESM.xlsx-TableS3b-Supplementary_Table_3b
Genes (366): CD83, BIN1, CD4, ENG, MRC1, RNASE6, USP2, PRSS23, ISLR, FXYD3, MYL1, COL6A3, CRYAB, C1R, COL1A1, EPCAM, CYYR1, MS4A6A, MYDGF, MB, TNFRSF17, KRT14, UVRAG, JUP, ENO3, GRN, SIRPG, LTC4S, TYROBP, EGFL7, RAC2, CTLA4, HSPB8, RAB9A, TP53INP1, ITM2C, NOSTRIN, TNFSF13, TNNT3, TPM2, HLA-DQA1, CDH3, JCHAIN, TPSAB1, GEM, KRT19, COL6A2, PLVAP, NHERF1, HPGD, CCL17, CLIC2, EBI3, N4BP2L1, HLA-DMA, RGS13, EBF1, PPT1, SPCS2, SIGLEC6, BIRC3, IGSF6, NQO1, LDB2, SERPINB5, MS4A4A, CCR7, KYNU, PECAM1, CDH1, KRT5, ATP6V1B2, HLA-DMB, SLN, DDIT4L, DSP, ACTA1, RBP1, MYL11, CLCA2, SEL1L, CLDN5, TSPAN7, CD34, CSF1R, COX6A2, SLAMF7, SPAG4, SERPINA1, KRT18, CXCL12, TEK, COL14A1, TNNC2, NEB, ITGB2, TRAFD1, MFGE8, DSG3, MYOZ1, TNNI1, NPDC1, RUFY3, CD3D, CACNB1, FLT3, STC1, ADGRL4, GATA2, ARHGAP10, ZFAND5, LCK, MYCT1, SELP, LY75, S100A2, SYNPO2, CLEC7A, PDGFRB, ACTN2, CYBB, C1QB, ARHGEF6, CTSK, ADAMTS1, CREB3L2, TNNC1, SELE, PKP1, LYZ, MEI1, PLPP5, PDLIM3, CBR1, STARD7, UCP2, DAPP1, CXCL14, TRAF1, SLCO2A1, CD2, SSR4, ACKR1, PODXL, MFSD1, TPSD1, HSPB7, PRCP, TIGIT, CA3, TESPA1, CCL14, ELK3, CD69, CLEC2D, TBC1D4, CLDN4, RAB8B, GPX2, DHCR24, ACTA2, LSP1, TP63, VSIG4, TNNI2, NCF2, CTSC, NUAK2, TAGLN, CORO6, JAK1, COL1A2, MT1X, DERL3, CTNNBL1, MYL2, GJB2, TCAP, CSRP3, IRF4, MARCKSL1, FKBP2, GPX1, TXNDC5, HERPUD1, KRT16, PMAIP1, CRIP1, ICOS, DES, VWA5A, CD38, ECSCR, AKR1C1, ANTXR2, CRISPLD2, SERPING1, RHOJ, HLA-DPB1, THOC3, SDF2L1, XBP1, HLA-DPA1, PELI1, FCGR2A, HLA-DRB1, CCL5, FERMT3, AEBP1, PDE4DIP, DCN, ESAM, TPSB2, CASQ2, PCOLCE, CKM, CTSB, KRT6B, ITGA5, CTSG, SELENOS, ST6GAL1, TENT5C, KLRK1, HLA-DRB5, POU2AF1, CFP, TBC1D8, KRT17, CFI, CPVL, TTN, RAMP2, RRAD, NUB1, SEPTIN1, BIRC2, KLHL41, CYRIA, GNG11, IL33R, MYL9, CRIP2, MZB1, ALOX5AP, RAMP3, GRSF1, LAMP3, ISG20, KRT15, ADCY4, IDO1, MYBPC1, TNFAIP2, ACTB, POGLUT1, SEC11C, JAM2, ACSL4, CD163, RAN, TRIM29, IGLL5, GZMA, COL3A1, LGALS7B, PTGS1, CD14, SLC18A2, CD96, S100A14, C1QA, SLC2A1, TACSTD2, CDH5, MUSTN1, PIM2, FHL1, NUCB2, FCGR3A, LST1, PTPRB, CD79A, PLAUR, CALD1, PERP, HPGDS, PLIN2, MYF6, FYN, HDC, KRT6A, CCL22, VOPP1, NNMT, CLEC14A, ALDH3A1, BLNK, LY9, CPA3, FCER1A, PRDX4, LGALS7, FKBP11, RHEX, CSF2RA, CD68, CD3E, ANXA8L1, MAOB, CD3G, CD82, GALC, C1QC, LYPD3, MMRN1, ERICH1, NME1, IFI30, BGN, VWF, LUM, FSCN1, HLA-DRA, RIPK2, MNDA, AIF1, LAMB3, SMPX, COL6A1, CLU, CALML3, RARRES2, MFAP4, CMA1, ACTC1, GZMB, KIT, TPM1, CALCRL, AREG, MS4A7, NSMCE1, AQP1, MXRA8, FCRL5, CHRNA1, HYAL2, PTGS2, OLR1, ADCYAP1, PALMD, GIMAP7, MAGEA4, CD59, COL15A1, MS4A2, C1S, HLA-DQB1, SFN, DIPK2B, KRT8, ADGRF5, MT2A, TRDN, ID2

Column: 13059_2024_3292_MOESM2_ESM.xlsx-TableS3b-Unnamed_1
Genes (255): IL1B, NTS, SMPD3, PHTF2, CTLA4, H2AC19, KLRB1, APOD, ACSL3, IRF7, CYBRD1, C1orf162, TYR, TM4SF1, HERPUD1, FN1, SLCO2A1, COL1A2, IGFBP6, FBLN1, CHCHD6, ID1, PTCRA, CYP1B1, FCGR2A, CAPN3, QPCT, STXBP1, DTHD1, CCR1, PLEKHB1, S100B, TBXAS1, ENG, CCDC80, CD19, GJB1, TNFRSF18, EFNA1, IFNG, MIA, NKG7, CD37, HSPB6, COL6A1, TYROBP, RHOJ, CBLB, COL3A1, THBD, HOPX, FBLN2, CCL14, THBS2, MS4A7, TMEM255B, PLP1, PIM2, MYL9, ITM2C, C1QA, CD34, CRIP2, COL4A2, CD22, PIR, CSPG4, FCGR1A, CFI, HYAL2, CD8A, IFNGR1, ATP1A1, PBXIP1, RUNX2, TPM1, AIF1, CAVIN2, CTSS, TSPAN7, FOXP3, CD8B, DCN, FGF7, IL2RA, ST3GAL4, FTL, CTSW, COL4A1, GDF15, SLAMF1, FCN1, LAG3, PCOLCE, CCL4, HCK, FXYD3, S100A9, MS4A1, FCRL3, S1PR1, VWF, LOX, TCF7, CYB561A3, PRAME, CST3, BANK1, H2AC18, IL3RA, PLD4, QDPR, LOXL4, MITF, GPM6B, TMEM204, IDH3A, CXCL16, C3AR1, RAMP2, CD14, HVCN1, GPR143, CPVL, NPDC1, ACKR1, MNDA, EFEMP2, MSR1, GLUL, GZMM, APP, ISLR, CLEC7A, IFI30, CD79B, BIN2, MLPH, C1QB, FCRLA, CLEC14A, CDK2, MZB1, MATN2, SERPINE2, KLRD1, ICOS, PECAM1, CCR8, IL7R, DIPK2B, PLA2G2A, FPR1, PLVAP, IGSF8, SNCA, LILRA4, CXCL14, GPNMB, GZMK, FGL2, CCN2, C1QC, BATF, GNLY, C1S, TIE1, MFSD1, MLANA, IGLL5, TNFRSF4, CD248, TM4SF18, ADIRF, SAT1, MYCT1, FSTL1, TYMP, PRCP, NCF2, PDLIM1, MXRA8, PRF1, SERPINA1, COL1A1, CDH19, IGSF6, VAT1, PIK3IP1, TAGLN, VSIG4, VPREB3, FCMR, LAT, GPR183, PMEL, ELK3, CSF1R, CLDN5, FCER2, LYST, RAMP3, SH2D1B, TLR2, ADAM28, ALOX5AP, CLEC4C, PRDM1, ERBB3, DCT, CD68, PILRA, RASSF4, KLRF1, COL6A3, IGFBP7, TFPI, OLFML3, ZFAT, LUM, GNG11, CD247, CD163, CD79A, SPOCK2, NSG1, ERG, CALCRL, CXCL13, SLC7A7, JCHAIN, DERL3, AQP1, SLC26A2, CDH5, IL33, ECSCR, SLC45A2, SERPINA3, HLA-DOB, NINJ1, TSPAN13, SLC24A5, BCL2A1, LDB2, LYZ, MS4A4A, FCER1G, EGFL7, LST1, C1R, GZMH, ACTA2, PDCD1, MFAP4

Column: 13059_2024_3292_MOESM2_ESM.xlsx-TableS3b-Unnamed_2
Genes (161): CTSS, OLIG1, UGP2, STMN1, SLC11A1, RBFOX2, SELENOP, SPARCL1, GBP5, HLA-DQA2, CCL4, S100A9, CD79A, FPR1, CTSW, MS4A1, RBP7, CLU, TIGIT, ZBTB18, KIF1B, SOX4, BCL11A, CD37, LHX1, MPEG1, RALGPS2, STMN2, C3, PLBD1, CYFIP1, GPM6B, PRF1, SLCO2B1, S100A4, C1QC, KLRB1, GZMA, TTC3, FOLR2, S100A6, THBS1, CHD7, MNDA, KLRD1, TNR, CD22, FOXP3, CD79B, HES6, EPN2, SERPINE2, UNCX, METRN, IL32, CSTA, TALDO1, LGMN, SPARC, MYOM2, NFIB, CD247, NREP, SSTR2, ZCCHC24, IKZF2, CTSB, CLIC3, NEUROD1, BCAN, NAMPT, PTN, MAB21L1, CST7, CCND2, TSPO, OTX2, PTPRZ1, AMER2, FCER1A, RTKN2, TNFRSF13C, MT3, RNASE1, CACNA2D1, S100A12, FGFBP2, CD1E, DACH1, C1QA, RAP1B, TNFRSF18, ZIC1, CD1C, PDGFRA, C5AR1, GZMM, LUC7L3, S100A8, SYNE1, PTMS, HLA-DRB5, CLEC10A, NKG7, KLRF1, JAK1, DAB2, TUBB, NCF2, TNFRSF4, GPNMB, NRN1, SOX11, SPOCK2, APOE, GZMB, RBP1, FCN1, PTGDS, HLA-DQA1, HLA-DPA1, PCSK1N, LYZ, PMP2, TREM2, TKT, CHGB, CTLA4, GPR183, CD7, HOPX, APOD, FABP7, APOC1, C1QB, SPON2, S100B, BANK1, FCGR3A, PLP1, DUSP6, VPREB3, PCBP4, GZMH, CFP, HLA-DRA, SPP1, VCAN, GPR34, A2M, BARHL1, SLC40A1, HLA-DPB1, ABHD17A, DUSP1, HLA-DQB1, CADPS, MEX3A, MAP1B, GNLY, LRRK2

Column: 13059_2024_3292_MOESM2_ESM.xlsx-TableS3b-Unnamed_3
Genes (291): COL5A2, FTL, SERPINA1, IGLL1, MAGED1, EXOSC4, MMP2, SYNGR1, COL4A1, ADAM28, IL18RAP, LYZ, FCGR3A, COL6A2, TIMP1, CD244, EPAS1, CTHRC1, NPDC1, TPM2, TYRP1, TIE1, KLRB1, POU2F2, TGFBI, ECE1, NUPR1, P2RX5, COL6A1, IRF8, CXCL16, RUBCNL, PSAP, PTGDR, VAT1, CD34, GLUL, ACTA2, KLRC1, ECSCR, C1QC, HLA-DOB, MFAP4, HLA-DRB5, ENG, PLEK, HLA-DRB1, POU2AF1, TLR10, ST3GAL4, BANK1, SAMD3, LILRB4, COMP, HLA-DMA, IFI27, PLVAP, SDCBP, RARRES2, GPX1, GNG2, GNG11, THBS2, CALHM6, C1QA, RAMP2, MATK, CCL14, CD9, S1PR1, SH2D1B, FCGR2A, APOD, SERPINF1, FCRL6, CD79A, COL3A1, NCR3, CLIC3, AHCY, CALD1, BGN, PLP1, BCL11A, MIF, MIA, NCAM1, CERCAM, FSTL1, PILRA, OLFML3, NKG7, PIR, NPC2, CXCL12, ADAM15, CDK2, FN1, GZMB, ADGRG3, CYBB, CXCL13, ID1, IRAG2, SELENOM, CYP27A1, EFEMP2, PDLIM1, ALOX5AP, EFEMP1, SERPINA3, FGFBP2, CD24, CHCHD6, ATP1A1, PRF1, IGFBP7, ERBB3, MS4A1, XCL2, SMIM14, LAG3, KLRD1, BLK, STXBP1, NCR1, PYGB, QPCT, AFF3, CSF1R, CLEC14A, HMG20B, ACKR1, HLA-DMB, COL4A2, STMN1, CD14, CALCRL, NMUR1, ADAM19, TYR, IGSF6, CDH5, CNR2, MITF, LGALS1, S100A16, IFI30, CD8A, COL6A3, TUBB6, SAT1, HCK, CLDN5, ISLR, GNLY, S1PR5, CD7, C1S, NSG1, TPM1, MXRA8, HYAL2, CPVL, CRIP2, VSIG4, CAPN3, DCN, AIF1, GZMM, COL1A2, TMEM176B, LUM, CR2, AQP1, EDNRB, CD79B, BLNK, CTSB, RCN3, STAP1, CD8B, MLPH, SPIB, CHST12, CCR6, PAX5, RALGPS2, CTSK, DCT, FCRLA, S100B, A2M, PRAME, CCND1, DIPK2B, CXCR5, FKBP1A, PMEL, ITGA5, FCMR, FBLN1, CCDC80, S100A11, SPARC, PDCD1, GLMP, CYBRD1, SOD2, TSPAN7, CD160, RNASE1, FCGRT, GSTP1, S100A9, ST6GAL1, ID3, MAGEA6, HLA-DQA2, CD19, C1orf162, MT2A, CTSH, STOM, SFRP2, CCN2, VWF, ID2, FCRL5, NIBAN3, FCER2, RAMP3, CD248, GPR143, FCER1G, KLRF1, COL1A1, C1QB, MS4A6A, LST1, CD247, TXK, ADGRL4, CTSS, GRN, IL2RB, THY1, APMAP, CD22, GPM6B, CTSD, XCL1, TM4SF1, CTSW, CFI, SNCA, CD68, TYROBP, FGL2, SFRP4, FCRL1, CD37, MLANA, ESAM, HSPG2, TAGLN, TCL1A, GZMA, VPREB3, PECAM1, CLEC17A, TGM2, BIRC7, TBC1D7, PCOLCE, HOPX, EGFL7, NINJ1, CCL4, APOBEC3G, APLNR, RAB38, GDF15, PAX3, NME1, HVCN1, ARHGEF3, C1R, IGLL5, SLC24A5, PRCP

Column: 13059_2024_3292_MOESM2_ESM.xlsx-TableS4-Supplementary_Table_4
Genes (6): NRL, IMPG2, MAB21L2, GABRA5, NPR3, EYS

Column: 13059_2024_3292_MOESM2_ESM.xlsx-TableS4-Unnamed_1
Genes (5): WIF1, EMX2, TNC, DKK2, GAD1

Column: 13059_2024_3292_MOESM2_ESM.xlsx-TableS4-Unnamed_2
Genes (6): ATOH1, SFRP1, PDLIM3, HHIP, EYA1, SHH

Column: 13059_2024_3292_MOESM2_ESM.xlsx-TableS4-Unnamed_3
Genes (7): KHDRBS2, KCNA1, RBM24, CD36, OAS1, UNC5D, EOMES
